Gene lists read by software from the paper's tables and supplementary files (Rummagene). Names were converted to human gene symbols, whatever the organism studied; row order is not kept.

Genes (18): ADCY3 ADCY5 CCND1 CCNE1 CDK2 CREB1 DGAT1 FASN GPR35 GTF3A LIPE LPL PCNA PNPLA2 PRKACA SREBF1 TBP UXT
Column: v1.xml-Table_1-Primer_Names

Paper: PMC13508854
